Paper: PMC5421966
Source: Rummagene, which extracts columns of genes from supplementary tables. Genes are given as human symbols even where the study used another organism, and not in the table's order.

Column: oncotarget-08-25736.nxml--mRNA
Caption: from iAs exposure culminate in the deregulation of a variety of genes. In Table **1**  Coding-gene expression changes linked to carcinogenesis resulting from exposure to arsenicDNA Repair and Stress ResponseERCC1POLBPOLD2PARP1APEX1LIG1OGG1NQO1XPCXBP-1SESN1Cell Proliferation and GrowthFOXM1GM-CSFPCNACTBP1FOSTGFB3Cell DeathTNFRSF6FADDMCL1BAXBCL2Cell CycleATF3CDKN1ATP53MYCRB1CDC6CDK2CDK1CDC25ACCND1Cell SignalingEGFRTNFαTGFαH-RasRaf-1VEGFCOX-2HIF-1αERBB2MAPK8H-RASMET
Genes (38): APEX1 ATF3 BAX BCL2 CCND1 CDC25A CDC6 CDK1 CDK2 CDKN1A CTBP1 EGFR ERBB2 ERCC1 FADD FAS FOS FOXM1 LIG1 MAPK8 MCL1 MET MYC NQO1 OGG1 PARP1 PCNA POLB POLD2 PTGS2 RAF1 RB1 SESN1 TGFB3 TP53 VEGFA XBP1 XPC
